Gene lists read by software from the paper's tables and supplementary files (Rummagene). Names were converted to human gene symbols, whatever the organism studied; row order is not kept.

Genes (109): ACKR1 ACTA2 ACTG2 ADAMTS6 ADRA1D ALAS2 ALDH1A2 ALX1 AQP1 AQP4 BARHL2 BEX1 BMP2 BMP7 C3 CA3 CD34 CDH1 COL15A1 COL2A1 COLEC11 CSPG4 CX3CR1 CXCL8 CYSLTR2 DEUP1 DLX5 EMX2 F13A1 FABP7 FGF17 FGF8 FOLR1 FOXC1 FOXF1 FOXF2 FOXM1 FOXQ1 FXYD5 GAP43 GDF7 GZMB HAS2 HBE1 HHIP HOXA3 HOXB2 HTR2C IGFBP3 IGFBP5 IGFBP7 IL7R INHBA KCNMA1 KRT19 LMNTD1 LMX1A LUZP2 LYZ MATN4 MFAP5 MFSD2A MME MOXD1 MPZ MRC1 MSX2 NES NKX2-1 NODAL OTX2 P2RY12 PAX3 PAX6 PECAM1 PLCL1 PLP1 PTGDS PTHLH PTPRC RSPO2 RSPO3 S100A12 S100A8 SEMA3G SERPIND1 SHISA8 SIX3 SLC22A2 SLC22A6 SLC22A8 SLC38A11 SLC47A1 SLC4A4 SOX10 SOX2 SOX6 SOX9 SSTR2 SUSD4 TAGAP TCF21 TLE2 TMEM132D TNC TOP2A TRPM3 VWF WNT1
Column: 41556_2026_2074_MOESM5_ESM.xlsx-custom_panel-Gene

Genes (291): ACE ACE2 ACKR1 ADAM17 ADAM28 ADAMTS1 ADGRL4 AGER AGR3 AIF1 ANPEP APOD APOLD1 AQP9 AREG ASCL1 ASCL2 ASCL3 ATP1B1 BAIAP2L1 BANK1 BCAS1 BMX CA4 CCDC78 CCNA1 CCNB2 CCR7 CD14 CD163 CD19 CD1A CD1C CD2 CD24 CD247 CD27 CD274 CD28 CD300E CD34 CD38 CD3D CD3E CD4 CD40 CD40LG CD68 CD70 CD79A CD80 CD86 CD8A CD8B CDH1 CDK1 CENPF CFB CFTR CHIT1 CLDN5 CLEC10A CLEC12A CLEC4E CNN1 COL5A2 COL8A1 CP CSPG4 CSTA CTLA4 CTSL CTTN CXCL10 CXCL13 CXCL14 CXCL5 CXCL6 CXCL9 CXCR5 CXCR6 CYP2F1 DAPK2 DCLK1 DES DGKG DIRAS3 DMBT1 DNAJB9 DPP6 DUOX1 ECSCR EGFR EHF ELF3 ENAH EPCAM ETV5 F3 FABP3 FAM184A FAS FASLG FASN FBN1 FCER1A FCGR1A FCGR3A FCMR FCN1 FCN3 FGFBP2 FGFR4 FKBP11 FOXI1 FOXJ1 FOXP3 FSCN1 GJA5 GKN2 GLCCI1 GLIPR2 GNG11 GPI GPR171 GPR183 GPR34 GPX2 GZMA GZMB GZMK HAVCR2 HIF1A HIGD1B HMGCS1 HP HPGDS ICA1 IGF1 IGFBP3 IL33R IL7R IQGAP2 IRF8 ITGAM ITGB4 KCNK3 KDR KIT KLF5 KLK11 KLRB1 KLRC1 KLRD1 KRT15 KRT17 KRT5 KRT7 LAG3 LAMC3 LCK LGALS3BP LGR5 LGR6 LILRA4 LILRA5 LILRB2 LILRB4 LMOD1 LTBP2 LTF LYVE1 MALL MAP7 MARCO MCEMP1 MEDAG MET MFAP5 MIS18BP1 MKI67 MMP12 MMP9 MMRN1 MPEG1 MS4A1 MS4A2 MS4A4A MTUS1 MUC1 MUC5B MYC MYH11 MYO6 MZB1 NCEH1 NFKB1 NID1 NKG7 NTN4 NTRK2 OTUD7B P2RX1 PAMR1 PCNA PCOLCE2 PDCD1 PDCD1LG2 PDGFRA PDGFRB PDPN PEBP4 PI3 PIM1 PIM2 PLA2G2A PLA2G4F PLA2G7 PLN PLVAP POU2AF1 PROX1 PTGS1 RAMP2 RARRES1 RBP4 RERGL RETN RGS5 RND1 RUNX3 S100A12 S100A7 S100B SAMD3 SCEL SEC11C SELE SELL SELP SEMA3B SEMA3C SERPINA3 SFRP2 SFTA2 SFTPD SHANK3 SLC15A2 SLC18A2 SLC1A3 SLC2A1 SLC7A11 SLIT3 SMIM24 SOX2 SOX9 SPDEF SPIB STAT4 STC1 STEAP4 SVEP1 SYK TACSTD2 TC2N TCL1A THBS2 THY1 TM4SF18 TM4SF4 TMC5 TMEM100 TMPRSS2 TNFRSF13B TNFRSF13C TNFRSF17 TNFRSF18 TOP2A TP63 TP73 TREM2 TRPC6 TSPAN8 UBE2C UPK1B UPK3B VSIG4 VWF WFS1 WNT2 WT1
Column: 41556_2026_2074_MOESM5_ESM.xlsx-human_lung_panel-Gene

Genes (198): A1BG ACTB ADGRB3 AFM AGT AHSG AKAP11 ALDOA AMBP ANG ANXA1 APCS APOA2 APOA4 APOD APOE APOH AZGP1 B2M BTD C1QB C1QC C1R C1RL C1S C2 C3 C4A C4B C5 C6 C7 C8A C8B C8G C9 CA1 CALM1 CALR CD14 CD44 CDH11 CDH13 CDH2 CDH5 CFB CFD CFH CFHR1 CFHR2 CFI CFL1 CHGA CHI3L1 CHL1 CLEC3B CLU CNDP1 CNTFR COL18A1 COL6A1 COL6A3 COTL1 CP CPB2 CPN1 CRTAC1 CST3 CTBS CTSD CTSF DAG1 DCD DSC3 ECM1 EFEMP1 ENO1 F12 F13B F2 F5 FAM20C FBLN1 FBN1 FETUB FGA FN1 FSTL1 GAPDH GC GGH GNPTG GPX3 GSN HABP2 HGFAC HPX HRG HSP90B1 HSPA5 HSPA8 HSPG2 HYOU1 ICOSLG IGF2 IGFBP2 IGFBP3 IGFBP4 IGFBP5 IGFBP6 IGFBP7 IL6ST ITIH1 ITIH2 ITIH3 ITIH4 KNG1 KRT1 KRT10 LAMP2 LCAT LDHB LGALS1 LGALS3BP LRG1 LTBP1 LTBP2 LUM LYZ MAN1A1 MASP1 MB MYH15 MYOC NCAM1 NENF NUCB1 OAF OGN OLFM1 PAM PCOLCE PFN1 PGK1 PGLYRP2 PI16 PKM PLG PON1 PPIA PPIB PRAP1 PRDX2 PRDX6 PRNP PROS1 PRSS1 PTGDS PTPRG PVR QSOX1 RARRES2 RBP4 RNASE1 RNASE4 S100A6 SELENOP SERPINA3 SERPINA4 SERPINA5 SERPINA6 SERPINA7 SERPINC1 SERPIND1 SERPINF1 SERPINF2 SERPING1 SETX SH3BGRL SLPI SOD1 SPARC SPARCL1 SPTBN1 TBC1D2 TGFBI THBS1 TIMP1 TIMP2 TMSB10 TMSB4X TPI1 TTR TXN VASN VCAM1 VTN YWHAZ
Column: 41556_2026_2074_MOESM7_ESM.xlsx-Proteome_lists-Dayon_et_al_2019

Genes (111): A2M AGT ALB APLP1 APOB APOD APOE APOH ATRN BCAN BTD C4A C5 CADM2 CALR CASP12 CD14 CD55 CFH CFHR2 CHGA CHGB CHL1 CLU CNTN1 CNTN4 COL6A3 CP CPE CPQ CREG1 DKK3 EFNB2 ENPP2 ESAM FAM174A FAT2 FBLN1 FCGBP FHIP1B FN1 FTH1 GC GFRA2 GSN HEG1 HP HPX HRG IGLON5 IL6ST KLK6 KLKB1 KNG1 KRT1 KRT10 KRT9 LGALS3BP LRG1 LSAMP LYVE1 MEGF8 NCAM1 NCAM2 NECTIN1 NEGR1 NELL2 NEO1 NRCAM NRXN1 NTRK2 OGN OLFM1 OMG OPCML ORM1 ORM2 PIK3IP1 PLTP PLXDC2 PON1 PRELP PRNP PTGDS PTPRM PTPRZ1 QPCT RCN1 RGMA RNASET2 SCRG1 SELENOP SERPINA1 SERPINA3 SERPINA6 SERPINA7 SERPINB1 SERPINF1 SERPINI1 SEZ6L SEZ6L2 SHBG SIRPA SPARCL1 SPINT2 TF TGOLN2 THY1 TNFRSF21 TTR VTN
Column: 41556_2026_2074_MOESM7_ESM.xlsx-Proteome_lists-Guldbransen_et_al_2014

Genes (38): AGT APOD APOE APOH BTD C4A CALR CD14 CFH CFHR2 CHGA CHL1 CLU COL6A3 CP FBLN1 FN1 GC GSN HPX HRG IL6ST KNG1 KRT1 KRT10 LGALS3BP LRG1 NCAM1 OGN OLFM1 PON1 PRNP PTGDS SERPINA7 SERPINF1 SPARCL1 TTR VTN
Column: 41556_2026_2074_MOESM7_ESM.xlsx-Proteome_lists-Overlapping

Genes (267): A1BG A2M ACTB ADGRB3 AFM AGT AHSG AKAP11 ALB ALDOA AMBP ANG ANXA1 APCS APLP1 APOA2 APOA4 APOB APOD APOE APOH ATRN AZGP1 B2M BCAN BTD C1QB C1QC C1R C1RL C1S C2 C3 C4A C4B C5 C6 C7 C8A C8B C8G C9 CA1 CADM2 CALM1 CALR CASP12 CD14 CD44 CD55 CDH11 CDH13 CDH2 CDH5 CFB CFD CFH CFHR1 CFHR2 CFI CFL1 CHGA CHGB CHI3L1 CHL1 CLEC3B CLU CNDP1 CNTFR CNTN1 CNTN4 COL18A1 COL6A1 COL6A3 COTL1 CP CPB2 CPE CPN1 CPQ CREG1 CRTAC1 CST3 CTBS CTSD CTSF DAG1 DCD DKK3 DSC3 ECM1 EFEMP1 EFNB2 ENO1 ENPP2 ESAM F12 F13B F2 F5 FAM174A FAM20C FAT2 FBLN1 FBN1 FCGBP FETUB FGA FHIP1B FN1 FSTL1 FTH1 GAPDH GC GFRA2 GGH GNPTG GPX3 GSN HABP2 HEG1 HGFAC HP HPX HRG HSP90B1 HSPA5 HSPA8 HSPG2 HYOU1 ICOSLG IGF2 IGFBP2 IGFBP3 IGFBP4 IGFBP5 IGFBP6 IGFBP7 IGLON5 IL6ST ITIH1 ITIH2 ITIH3 ITIH4 KLK6 KLKB1 KNG1 KRT1 KRT10 KRT9 LAMP2 LCAT LDHB LGALS1 LGALS3BP LRG1 LSAMP LTBP1 LTBP2 LUM LYVE1 LYZ MAN1A1 MASP1 MB MEGF8 MYH15 MYOC NCAM1 NCAM2 NECTIN1 NEGR1 NELL2 NENF NEO1 NRCAM NRXN1 NTRK2 NUCB1 OAF OGN OLFM1 OMG OPCML ORM1 ORM2 PAM PCOLCE PFN1 PGK1 PGLYRP2 PI16 PIK3IP1 PKM PLG PLTP PLXDC2 PON1 PPIA PPIB PRAP1 PRDX2 PRDX6 PRELP PRNP PROS1 PRSS1 PTGDS PTPRG PTPRM PTPRZ1 PVR QPCT QSOX1 RARRES2 RBP4 RCN1 RGMA RNASE1 RNASE4 RNASET2 S100A6 SCRG1 SELENOP SERPINA1 SERPINA3 SERPINA4 SERPINA5 SERPINA6 SERPINA7 SERPINB1 SERPINC1 SERPIND1 SERPINF1 SERPINF2 SERPING1 SERPINI1 SETX SEZ6L SEZ6L2 SH3BGRL SHBG SIRPA SLPI SOD1 SPARC SPARCL1 SPINT2 SPTBN1 TBC1D2 TF TGFBI TGOLN2 THBS1 THY1 TIMP1 TIMP2 TMSB10 TMSB4X TNFRSF21 TPI1 TTR TXN VASN VCAM1 VTN YWHAZ
Column: 41556_2026_2074_MOESM7_ESM.xlsx-Proteome_lists-BOTH_datasets

Genes (17): AFM ANG APCS CASP12 CFHR2 GC ITIH1 KRT9 LRG1 NECTIN1 ORM1 ORM2 PGLYRP2 PRSS1 SELENOP SERPINA3 SERPINA6
Column: 41556_2026_2074_MOESM7_ESM.xlsx-Proteome_lists-Not_exp_in_fetal_ChP

Genes (312): APP AREG ARTN ASIP AVP AZGP1 BDNF BMP1 BMP10 BMP2 BMP3 BMP4 BMP5 BMP6 BMP7 BMP8A BMP8B BSG BTC BTLA C1QA C1QB C1QTNF1 C1QTNF5 C3 C4A C4B C4BPA C5 CALR CAMP CCK CCL13 CCL14 CCL15 CCL16 CCL17 CCL18 CCL19 CCL2 CCL20 CCL21 CCL22 CCL23 CCL24 CCL25 CCL26 CCL27 CCL28 CCL3 CCL4 CCL5 CCL7 CCL8 CCN1 CCN2 CCN6 CDH1 CEL CER1 CFC1 CFH CGA CGN CSF1 CSF3 CX3CL1 CXCL1 CXCL10 CXCL11 CXCL12 CXCL13 CXCL14 CXCL16 CXCL17 CXCL2 CXCL3 CXCL5 CXCL6 CXCL8 CXCL9 DHH DKK1 DKK2 DKK3 DKK4 DLK1 DLK2 DLL1 DLL3 DLL4 DMP1 DRAXIN DSC1 DSC2 DSC3 DSCAM DSPP EBI3 EDA EDIL3 EDN1 EDN2 EDN3 EFEMP1 EFEMP2 EFNA1 EFNA2 EFNA3 EFNA4 EFNA5 EFNB1 EFNB2 EFNB3 EGF EPGN EPO EREG FABP5 FADD FGF1 FGF10 FGF11 FGF12 FGF13 FGF14 FGF16 FGF17 FGF18 FGF19 FGF2 FGF20 FGF21 FGF22 FGF23 FGF3 FGF5 FGF6 FGF7 FGF8 FGF9 FGG FN1 FST GAL GDF10 GDF11 GDF15 GDF5 GDF6 GDF7 GDF9 GDNF GREM1 GRN GRP HBEGF HGF HMGB1 HPX HRG ICOSLG IFNA1 IFNA5 IFNB1 IFNE IFNG IFNL2 IFNL3 IFNW1 IGF1 IGF2 IGFBP4 IGFL2 IGFL3 IHH IL10 IL11 IL12A IL12B IL13 IL15 IL16 IL17A IL17B IL17C IL17F IL18 IL19 IL1A IL1B IL1RN IL2 IL20 IL21 IL22 IL23A IL24 IL25 IL26 IL27 IL31 IL33 IL34 IL36B IL36G IL37 IL4 IL5 IL6 IL7 IL9 INHA INHBA INHBB INHBC INHBE INS INSL3 INSL5 IZUMO1 JAG1 JAG2 LTBP1 LTBP3 MDK MEGF10 NGF NPNT NRG1 NRG2 NRG3 NRG4 NRTN NTF3 NTF4 NTN1 NTN3 NTN4 OMG ORM1 OSM OSTN PDGFA PDGFB PDGFC PDGFD PF4 PGF S100A1 S100A10 S100A12 S100A4 S100A8 S100A9 S100B SAA1 SEMA3A SEMA3B SEMA3C SEMA3D SEMA3E SEMA3F SEMA3G SEMA4A SEMA4B SEMA4C SEMA4D SEMA4F SEMA4G SEMA5A SEMA6A SEMA6D SEMA7A TGFA TGFB1 TGFB2 TGFB3 TGM2 THPO TNF TNFSF10 TNFSF11 TNFSF12 TNFSF13 TNFSF13B TNFSF14 TNFSF15 TNFSF18 TNFSF4 TNFSF8 TNFSF9 VEGFA VEGFB VEGFC VEGFD WNT1 WNT11 WNT16 WNT2 WNT2B WNT3 WNT3A WNT4 WNT5A WNT5B WNT6 WNT7A WNT7B WNT8A WNT8B WNT9B
Column: 41556_2026_2074_MOESM8_ESM.xlsx-Bioactive_gene_exp-Bioactive_genes; 41556_2026_2074_MOESM8_ESM.xlsx-Bioactive_gene_exp-Bioactive_Genes

Genes (89): A4GALT ADAMTSL1 ADAMTSL3 ADCY2 AHNAK2 ATP1B1 BHLHE40 C1QL1 C1QTNF12 CACNB2 CBLN4 CDH1 CDH7 CDON CHRM3 CITED1 COL8A1 CPXM2 CRYGN DIRAS2 DNASE1L3 EFEMP1 FABP7 FGFRL1 FGL2 FMO1 FSTL4 FXYD5 FXYD7 GABRB2 GJB2 GJB6 HAPLN3 IGF1 ITPKB KCNH5 KCNMA1 LEPR LINGO2 LTBP2 MAL2 MBP MCAM MFAP5 MPPED1 MRLN MUC4 NMNAT2 NPNT NPPC PCDH11Y PIK3C2B PLPP4 PLXNA4 POU6F2 PPDPFL PPP1R3C PRKCH PTGDR PTGFRN RFLNB RIMBP2 S100A16 SAMD12 SCIN SIX1 SLC16A9 SLC26A2 SLC26A7 SLC41A2 SLC47A1 SLC4A4 SLC6A6 SLC6A8 SLC7A2 SMAD7 SMOC1 SMOC2 SNTG1 SYNJ2 SYT10 TLL1 TMOD1 TMTC1 TNFRSF11B UGT3A2 USH1C VAT1L VLDLR
Column: 41556_2026_2074_MOESM8_ESM.xlsx-Enriched_genes-Enriched_genes

Genes (92): ABCG1 ABLIM3 ADAMTS17 AIFM3 ARHGEF28 ASPA ASTN2 BHLHE41 BHMT BHMT2 C19orf33 CA8 CABLES1 CACNB2 CCDC68 CDH1 CHRM3 CNTN3 CPEB2 CTNNA3 DSC3 DSG2 ECHDC2 EHF EPCIP EPS8L2 FAT2 FGD4 GABRB2 GALNT17 GCNT2 GJB2 GJB6 GLDC GRHL1 HLF HRH1 IL18 ITGA6 ITGB4 ITGBL1 KCNT1 KHDRBS2 L3MBTL4 LCNL1 LPAR3 MAPK4 MARVELD3 MET MLPH MRO MROH9 MTMR7 MYO5C NALCN NEBL NIBAN1 NR3C2 NXPH2 PGR PKP2 PTGDS PTPRE PVALB RAMP1 RBFOX1 RETREG1 SEMA3B SEMA3D SERPIND1 SIRPA SLC13A3 SLC13A4 SLC16A6 SLC22A2 SLC22A3 SLC22A6 SLC22A8 SLC44A5 SLC4A4 SLC5A5 SLC6A20 SLC7A2 SSTR2 STXBP6 SYBU THBS2 TMOD1 TNNT2 TP53I11 TPD52 TRPM3
Column: 41556_2026_2074_MOESM8_ESM.xlsx-Enriched_genes-Enriched_genes_1

Genes (28): C7 CA2 CCN2 CXCL14 EGR1 H4C3 HBB HBZ HSPA6 ITIH2 MGP NFE2L3 NKAIN2 POSTN PRKG1 PTCH1 PTGDS RPS4Y1 SEMA3E SLC13A3 SLC4A4 SLIT3 TAGLN TFAP2B THAP5 TNC TTR TYMS
Column: 41556_2026_2074_MOESM9_ESM.xlsx-Sheet1-Up_to_top_15_filtered_genes_shown

Genes (29): ABI3BP ACTA2 ALAS2 AMPD3 ATP1B1 CCN1 COL15A1 COXFA4L2 CXCL8 DCDC2 DIAPH3 DNAJA4 FGF14 FOLR1 FOSB HLA-DRB1 INTS6 KCNMA1 LMO3 NALF1 NEGR1 NELL2 NRG1 NRG3 SLC22A6 SNTG1 TOP2A TRPM3 UTY
Column: 41556_2026_2074_MOESM9_ESM.xlsx-Sheet1-Unnamed_3

Genes (28): ATF3 CAPN12 CCDC3 CLSTN2 COL8A1 COLEC11 ECM1 EIF1AY HMGB2 HOXB2 HS3ST4 HTR2C KERA LUZP2 NEFL NR3C2 PCNA PENK PTX3 RSPO2 SLC13A4 SLC26A2 SORBS2 TEX14 THBS2 TMEM132D WNT4 ZFAND2A
Column: 41556_2026_2074_MOESM9_ESM.xlsx-Sheet1-Unnamed_4

Genes (27): AIFM3 BTG2 CADM2 CENPK CHRM3 CHRNA5 CNTNAP5 EFEMP1 HOXA3 INHBA LPL LYPD6B MT1G MYO1B NLGN4Y NTS PCSK1N RASL11B RNF220 SLC22A8 SLC26A7 SOX11 SPX TINAGL1 TKTL1 UBE2C ZNF331
Column: 41556_2026_2074_MOESM9_ESM.xlsx-Sheet1-Unnamed_5

Genes (25): ADRA1D BMPER CCN4 CENPF CHRNB3 CNTN3 DDX3Y ERBB4 ETV4 FSTL5 HELLS HOXB3 HSPB8 IGFBP3 ITGBL1 MICAL2 MT1H RAMP1 RSPO3 SERPIND1 SERTAD1 SLC10A1 SLC38A11 SLC47A1 SPMIP6
Column: 41556_2026_2074_MOESM9_ESM.xlsx-Sheet1-Unnamed_6

Genes (21): ADAMTSL1 ATAD2 CFAP276 CRISPLD2 DLK1 FHOD3 GIPC2 IL1RAPL2 ITGA1 KCNAB1 KRT8 LCNL1 MEIS1 MGAT4C NPPC PTTG1 SGCZ SOCS3 STXBP6 SYTL5 USP9Y
Column: 41556_2026_2074_MOESM9_ESM.xlsx-Sheet1-Unnamed_7

Genes (19): CDH18 CYP26B1 DCHS2 FST FXYD5 GINS2 GUCY1A2 KPNA2 LINGO2 NR4A3 PKP2 POLG2 RALYL SEMA5B SPTSSB TAFA1 TPD52 TRHDE ZFY
Column: 41556_2026_2074_MOESM9_ESM.xlsx-Sheet1-Unnamed_8

Genes (15): CA8 CDK1 CYGB FGF13 FGL2 FLVCR2 IER3 MME MRLN MT2A NTN4 SLC22A2 TRH ZFP36 ZWINT
Column: 41556_2026_2074_MOESM9_ESM.xlsx-Sheet1-Unnamed_9

Genes (15): ADH1B CASS4 CSMD2 KDM5D LRRC23 MYH11 NR4A1 NUSAP1 SAMD11 SEMA3D SH3GL2 SHANK2 THY1 TLL1 UBE2T
Column: 41556_2026_2074_MOESM9_ESM.xlsx-Sheet1-Unnamed_10

Genes (14): ADAMTSL3 ARSJ CDH10 DNASE1L3 GABRG3 KCNB2 MCM7 PCDH17 PVALB RASEF RGS5 TCF21 TUBA1C ZC3HAV1
Column: 41556_2026_2074_MOESM9_ESM.xlsx-Sheet1-Unnamed_11

Genes (12): AGRN CENPU CKS2 COLEC10 KCTD16 MAFF MFAP5 PDZRN4 SLC26A7 SUSD4 VSIR WFDC1
Column: 41556_2026_2074_MOESM9_ESM.xlsx-Sheet1-Unnamed_12

Genes (13): CDH4 CLSPN COLGALT2 CSRNP1 GPR158 HIGD1B ITGB4 KCNJ2 LRRC3B PLXNA4 PRDM16 SHOX SMC4
Column: 41556_2026_2074_MOESM9_ESM.xlsx-Sheet1-Unnamed_13

Genes (11): ABCC9 CCNB1 FXYD7 GAL INSRR NFATC2 PPDPFL RRM1 TMOD1 TULP2 VWDE
Column: 41556_2026_2074_MOESM9_ESM.xlsx-Sheet1-Unnamed_14

Genes (10): ASPM CDH1 GALM GPR63 KDR LMO1 NPNT NR4A2 TAGLN2 TK1
Column: 41556_2026_2074_MOESM9_ESM.xlsx-Sheet1-Unnamed_15

Genes (9): BIRC5 CPNE9 CTNNA2 DHCR7 DIRAS2 EGR3 NABP1 RFC3 TNNT2
Column: 41556_2026_2074_MOESM9_ESM.xlsx-Sheet1-Unnamed_16

Genes (20): AKT1 APC EGFR KDM6A KLF4 KMT2C LRP1B LZTR1 MET NF1 NF2 NOTCH1 PREX2 PRKAR1A ROS1 SMARCA4 SMO TERT TRAF7 TSC2
Column: 41556_2026_2074_MOESM12_ESM.xlsx-top20_mut-COSMIC_TOP_20_MUTATED_GENES

Genes (20): ATRX BRAF CHEK2 EGFR FAT1 H3-3A IDH1 KMT2C LRP1B NF1 PDGFRA PIK3CA PIK3R1 PTEN PTPRT RB1 SETD2 STAG2 TERT TP53
Column: 41556_2026_2074_MOESM12_ESM.xlsx-top20_mut-Unnamed_1

Genes (20): ACVR2A APC ARID2 ATM BRAF CTNNB1 EGFR ERBB2 ERBB3 ERBB4 FBXW7 GNAS KMT2C KMT2D KRAS MSH6 PIK3CA SMAD4 TGFBR2 TP53
Column: 41556_2026_2074_MOESM12_ESM.xlsx-top20_mut-Unnamed_2

Genes (20): AFF3 ALK AR CAMTA1 ERBB4 ESR1 FHIT FOXA1 FOXP1 GRIN2A KMT2C LPP LRP1B PRDM16 PTEN PTPRT RAD51B SPOP TP53 ZFHX3
Column: 41556_2026_2074_MOESM12_ESM.xlsx-top20_mut-Unnamed_3

Genes (35): AKT1 APC ATRX BRAF CHEK2 EGFR FAT1 H3-3A IDH1 KDM6A KLF4 KMT2C LRP1B LZTR1 MET NF1 NF2 NOTCH1 PDGFRA PIK3CA PIK3R1 PREX2 PRKAR1A PTEN PTPRT RB1 ROS1 SETD2 SMARCA4 SMO STAG2 TERT TP53 TRAF7 TSC2
Column: 41556_2026_2074_MOESM12_ESM.xlsx-top20_mut-COMBINED_LISTS

Genes (37): ACVR2A AKT1 APC ARID2 ATM BRAF CTNNB1 EGFR ERBB2 ERBB3 ERBB4 FBXW7 GNAS KDM6A KLF4 KMT2C KMT2D KRAS LRP1B LZTR1 MET MSH6 NF1 NF2 NOTCH1 PIK3CA PREX2 PRKAR1A ROS1 SMAD4 SMARCA4 SMO TERT TGFBR2 TP53 TRAF7 TSC2
Column: 41556_2026_2074_MOESM12_ESM.xlsx-top20_mut-Unnamed_6

Genes (38): AFF3 AKT1 ALK APC AR CAMTA1 EGFR ERBB4 ESR1 FHIT FOXA1 FOXP1 GRIN2A KDM6A KLF4 KMT2C LPP LRP1B LZTR1 MET NF1 NF2 NOTCH1 PRDM16 PREX2 PRKAR1A PTEN PTPRT RAD51B ROS1 SMARCA4 SMO SPOP TERT TP53 TRAF7 TSC2 ZFHX3
Column: 41556_2026_2074_MOESM12_ESM.xlsx-top20_mut-Unnamed_7

Genes (123): ACTB ACTG1 ACTN1 ACTN2 ACTN3 ACTN4 AFDN AKT1 AKT2 AKT3 AMOTL1 ASH1L CASK CDC42 CDK4 CGN CLDN1 CLDN10 CLDN11 CLDN14 CLDN15 CLDN16 CLDN18 CLDN2 CLDN20 CLDN22 CLDN23 CLDN3 CLDN4 CLDN5 CLDN6 CLDN7 CRB3 CSNK2A1 CSNK2A2 CSNK2B CTNNA1 CTNNA2 CTNNA3 CTNNB1 CTTN EPB41 EPB41L1 EPB41L2 EPB41L3 EXOC3 EXOC4 F11R GNAI1 GNAI2 GNAI3 HCLS1 HRAS IGSF5 JAM2 JAM3 KRAS LLGL1 LLGL2 MAGI1 MAGI2 MAGI3 MAP3K20 MPDZ MRAS MYH1 MYH10 MYH11 MYH13 MYH14 MYH15 MYH2 MYH3 MYH7 MYH7B MYH8 MYH9 MYL10 MYL12A MYL12B MYL5 MYL7 MYL9 NRAS OCLN PARD3 PARD6A PARD6B PARD6G PATJ PPP2CA PPP2CB PPP2R1A PPP2R1B PPP2R2A PPP2R2B PPP2R2C PPP2R2D PRKCA PRKCB PRKCD PRKCE PRKCG PRKCH PRKCI PRKCQ PRKCZ PTEN RAB13 RAB3B RHOA RRAS RRAS2 SPTAN1 SRC SYMPK TJAP1 TJP1 TJP2 TJP3 VAPA YBX3 YES1
Column: 41556_2026_2074_MOESM18_ESM.xlsx-ED_Fig_5g_fetal-Unnamed_0; 41556_2026_2074_MOESM18_ESM.xlsx-ED_Fig_5g_adult-Unnamed_0

Genes (72): ACP1 ACTB ACTG1 ACTN1 ACTN2 ACTN3 ACTN4 AFDN BAIAP2 CDC42 CDH1 CREBBP CSNK2A1 CSNK2A2 CSNK2B CTNNA1 CTNNA2 CTNNA3 CTNNB1 CTNND1 EGFR EP300 ERBB2 FARP2 FER FGFR1 FYN IGF1R INSR IQGAP1 LEF1 LMO7 MAP3K7 MAPK1 MAPK3 MET NECTIN1 NECTIN2 NECTIN3 NLK PARD3 PTPN1 PTPN6 PTPRB PTPRF PTPRJ PTPRM RAC1 RAC2 RAC3 RHOA SMAD2 SMAD3 SMAD4 SNAI1 SNAI2 SORBS1 SRC SSX2IP TCF7 TCF7L1 TCF7L2 TGFBR1 TGFBR2 TJP1 VCL WAS WASF1 WASF2 WASF3 WASL YES1
Column: 41556_2026_2074_MOESM18_ESM.xlsx-ED_Fig_5h_fetal-Unnamed_0; 41556_2026_2074_MOESM18_ESM.xlsx-ED_Fig_5h_adult-Unnamed_0

Paper: PMC13661240
